Paper: PMC6547541 (part 10 of 20)
Source: Rummagene, which extracts columns of genes from supplementary tables. Genes are given as human symbols even where the study used another organism, and not in the table's order.

Column: 13059_2019_1713_MOESM2_ESM.xlsx-Eig_DN-Unnamed_40
Caption: regulatory changes that are invisible to current analytical approaches. Thus, we generated healthy and T**2**  MSigDB enrichments for gene sets with altered centrality. (XLSX 14300 kb)
Genes (103): LAMP3, TLR3, NET1, TRIM5, RIPK3, TNFRSF10B, PMEL, SERPINA4, OTUD7B, SEL1L3, LTF, LYN, NPAS2, TP53I3, KLF6, POU2AF1, MAPK6, SAV1, SLC9A1, SIPA1, RAB27B, SP100, MYO1C, POLR2H, SNX33, NOSTRIN, NEDD4, MYBBP1A, PSMB10, KIF1C, MPV17L, H6PD, TBC1D16, MPST, TARBP2, TNNI2, NFKB2, NME2, TET3, MMP14, SGK1, SGSH, SERPINB1, SMAD6, SERPINA3, SMAGP, ITPKA, YAP1, GSTA3, PIEZO1, MGLL, RNF144B, RAF1, WDR77, SLC26A9, SH2D3A, OTC, TNFRSF10A, OTX1, LMO4, PLEK2, SPRY1, ZYX, WWC1, PRDM16, UBE2U, TMEM102, TPD52L1, SHANK2, SMAD1, SPATA13, MICB, MARVELD3, SMO, LGR4, TRPM4, POLD1, IL15RA, NGEF, OSMR, PRR15, GFUS, PAQR7, SLC25A37, HMGA1, RHOD, MUC1, TK1, OASL, POLD4, LRG1, NFATC1, METRNL, PLA2G10, RHOU, SLC25A15, ZNF598, SMARCD2, TRAF4, EZH2, OVOL1, ZBTB16, PPRC1

Column: 13059_2019_1713_MOESM2_ESM.xlsx-Eig_DN-Unnamed_41
Caption: regulatory changes that are invisible to current analytical approaches. Thus, we generated healthy and T**2**  MSigDB enrichments for gene sets with altered centrality. (XLSX 14300 kb)
Genes (103): PAQR7, NFATC1, NEDD4L, REEP6, NRG4, SLC9A1, MET, TRPM4, RAF1, GULP1, SMPDL3B, MICALL1, MYBBP1A, RGL4, TNFRSF10A, ZMIZ2, SMO, SPATA13, TC2N, TARBP2, MARVELD3, TSKU, SMAD6, RHOU, KLF4, GFUS, POLD4, MCCC1, SULT1A2, ZYX, SNX33, TK1, LGR4, SERPINA4, LMO4, OTX1, F2RL1, POLD1, PYGL, TP53I11, PROX1, SMAGP, SPTBN5, LYN, TRIM5, MICA, RASEF, SMAD1, PTPRH, NOSTRIN, TRAF4, SMARCD1, STK17A, PPARD, JUN, ZFHX3, YAP1, SLC26A9, IL27RA, LTF, NGEF, TRIM31, ODAM, SKA3, TRAF7, SMARCD2, RBPJ, PRKCSH, IL17RE, SLC22A23, SERPINB1, MMP14, SHANK2, PLA2G10, TANC1, ZFP36L1, SLC25A37, TCF3, NME2, TMEM102, SP100, NET1, HES6, SH2D3A, MOCOS, SP110, OTUD7B, USP54, VTN, PLA2G1B, TCIRG1, MUC1, TNFRSF10B, PALM3, RAB27B, PBLD, PSMB10, NEDD4, TLR3, KLF6, SAMHD1, NFKB2, OCLN

Column: 13059_2019_1713_MOESM2_ESM.xlsx-Eig_DN-Unnamed_42
Caption: regulatory changes that are invisible to current analytical approaches. Thus, we generated healthy and T**2**  MSigDB enrichments for gene sets with altered centrality. (XLSX 14300 kb)
Genes (92): PDP1, TGIF2, RBPJ, SMPDL3B, YAP1, SLC26A9, MGAT5, LTF, LMO4, UGT1A6, HHLA2, RRAD, KIF1C, SMAD1, SMO, TARBP2, ODAM, TCF3, ZYX, SLC41A1, SPTBN5, TLR3, PLA2G1B, SPRY1, FZD5, NEDD4L, SERPINA3, POLD4, HMGA1, JUN, TST, NINJ1, NRG4, SLC19A1, WWC1, MICB, SERPINB1, VWA2, NPAS2, FBP1, WDR77, MYO1C, RHOU, OVOL1, SMAD6, SH2D3A, SMARCD1, TANC1, OTUD7B, RASGRP3, TTC7A, PSMB10, SNX33, TRIM31, TET3, VTN, NGEF, RIPK3, IL1R2, TCIRG1, SMARCD2, TPD52L1, TRPM4, SRPK1, PIEZO1, OCLN, PTPRH, TM4SF1, RHOD, TPST2, MET, ONECUT1, PPRC1, MMP14, PRDM16, MERTK, TNFRSF10A, NME2, GFUS, RNF144B, PBLD, ITPRID2, PPARD, LYN, TJP1, REEP6, TBC1D16, TCEA3, NET1, TNFRSF10B, UBA7, MPST

Column: 13059_2019_1713_MOESM2_ESM.xlsx-Eig_DN-Unnamed_43
Caption: regulatory changes that are invisible to current analytical approaches. Thus, we generated healthy and T**2**  MSigDB enrichments for gene sets with altered centrality. (XLSX 14300 kb)
Genes (93): NRG4, OTC, SMO, ZBTB16, PPARD, SERPINA4, TMPRSS2, TNFRSF10B, PRSS16, USP54, TRPM4, SGK1, FZD5, WDR77, PLA2G10, RAF1, TMEM102, MSRA, MMP14, REEP6, NET1, YAP1, ZFP36L1, TGIF2, NOSTRIN, TNFRSF10A, SPRY1, TM4SF1, PTPRH, SLC9A1, LGR4, GDF15, RETSAT, TK1, LRRK1, SAV1, OSMR, RPS6KB2, SP100, TLR3, ZMIZ2, TPD52L1, TNNI2, LMO4, OASL, NGEF, RELB, LNX2, TMC7, SAMHD1, SPATA13, SMARCD2, SMAD6, METRNL, PLA2G1B, TRIM45, STK17A, UGT1A6, IL27RA, RBPJ, OTUD7B, HTR3A, KCNQ1, OVOL1, SLC25A15, ORAI1, MET, SLC22A9, TBC1D16, TCF3, PIP5K1B, SLC25A37, SPTBN5, TRAF4, SH2D4A, MICALL1, MUC1, MICA, TC2N, TCIRG1, PLBD1, MARVELD3, RTN4R, ODAM, SMPDL3B, WWC1, VTN, NEDD4, RIPK3, POLR2H, PPM1J, PROX1, NFATC1

Column: 13059_2019_1713_MOESM2_ESM.xlsx-Eig_DN-Unnamed_44
Caption: regulatory changes that are invisible to current analytical approaches. Thus, we generated healthy and T**2**  MSigDB enrichments for gene sets with altered centrality. (XLSX 14300 kb)
Genes (85): NFKB2, PACS1, TPD52L1, TRIM5, TRABD, TK1, PPRC1, RNF144B, LTF, RBM38, ZYX, SIPA1, MKNK1, RBPJ, PRSS16, SLC41A1, TMPRSS2, TNFRSF10A, SMAD1, TNFRSF10B, RELB, GDF15, GPRC5A, IRF5, SH2D4A, NHSL3, PLA2G1B, PPARD, SEMA4G, TC2N, SPTBN5, OTUD7B, SHANK2, SLC26A9, PBLD, OTX1, TMEM97, YAP1, UBA7, PALM3, PLEK2, NINJ1, TRAF7, SPRY1, SMPDL3B, SMO, TPBG, IDE, TRAF4, WDR77, SNX33, MPV17L, OASL, MUC1, NEDD4, LNX2, TCIRG1, NR5A2, ODAM, RTN4R, MTR, TGIF2, LRG1, MLEC, PLA2G10, NFATC1, MAPK6, RAF1, MMP14, PIWIL4, SAMHD1, TJP1, SGK1, SMAGP, ZBTB16, RETSAT, SRPK1, TLR3, SH2D3A, TNNI2, PLBD1, VTN, NME2, PSMB10, NFE2L3

Column: 13059_2019_1713_MOESM2_ESM.xlsx-Eig_DN-Unnamed_45
Caption: regulatory changes that are invisible to current analytical approaches. Thus, we generated healthy and T**2**  MSigDB enrichments for gene sets with altered centrality. (XLSX 14300 kb)
Genes (80): TPD52L1, PLA2G1B, TJP1, TCIRG1, PPM1J, HAMP, TNFRSF10B, TP53I11, RHOD, PLA2G10, TMC7, ZBTB16, NR5A2, TRAF7, TANC1, IQSEC2, MYBBP1A, TRIM5, SAMHD1, RASGRP3, LRRN1, ITPRID2, TK1, ZYX, SERPINA3, PROX1, LRRK1, SHANK2, SP100, RPS6KB2, SGK1, SAV1, RAB11FIP4, TM4SF1, MYO1C, SMAGP, RHOU, SLC16A7, SEL1L3, PRKCSH, OTC, IQGAP2, MUC1, MMP14, NGEF, ZFP36L1, OASL, NPAS2, TRAF4, TMEM97, NEDD4L, SECTM1, TLR3, SRPK1, ZFHX3, PTPN14, LRG1, GPRC5A, NME2, VTN, OCLN, JUN, RBM38, SIPA1, NFE2L3, PPARD, LYN, PYGL, RBPJ, TBC1D16, PBLD, STK17A, OSMR, SLC9A1, RAF1, WWC1, TRIM31, PRDM16, SMO, OSBPL3

Column: 13059_2019_1713_MOESM2_ESM.xlsx-Eig_DN-Unnamed_46
Caption: regulatory changes that are invisible to current analytical approaches. Thus, we generated healthy and T**2**  MSigDB enrichments for gene sets with altered centrality. (XLSX 14300 kb)
Genes (76): SECTM1, RELB, NEDD4, RASGRP3, TP53I3, TRPM4, RIPK3, SAMHD1, SMAD6, TRAF4, PLBD1, MYO1C, SERPINA3, RBPJ, POLD1, TRAF7, ZNF710, UBD, PRDM16, RBM38, LTF, NFATC1, ZFP36L1, TRIM5, TCIRG1, PAQR7, NFKB2, ZNF215, POLR2H, TLR3, ZFHX3, LSR, JUN, PROX1, YAP1, TC2N, TMEM97, SERPINB1, SPATA13, RASEF, PLEKHN1, RRAD, ODAM, NME2, KCNQ1, TK1, SERPINA4, OTC, PLA2G1B, MERTK, SPRY1, NRG4, SP100, TMEM102, NDOR1, SIPA1, NR5A2, ITGA6, TST, SGK1, SLC19A1, SMO, SLC9A1, PSMB10, UBA7, STK17A, WDR77, PPARD, TET3, RNASE1, SMAD1, SEMA4G, ZMIZ2, VTN, MTR, PTPN14

Column: 13059_2019_1713_MOESM2_ESM.xlsx-Eig_DN-Unnamed_47
Caption: regulatory changes that are invisible to current analytical approaches. Thus, we generated healthy and T**2**  MSigDB enrichments for gene sets with altered centrality. (XLSX 14300 kb)
Genes (73): PLA2G1B, MICA, TRAF7, NET1, TLR3, RELB, SP100, ONECUT1, PACS1, RTN4R, ZNF215, JUN, SMAD6, LYN, SMAD1, OCLN, WWC1, OSMR, PRDM16, SAMHD1, PSMB10, PLBD1, WDR77, MICALL1, TCIRG1, TPD52L1, SLC9A1, TARBP2, SRPK1, SPTBN5, TPST2, TMEM102, MUC1, NFE2L3, SLC22A23, SECTM1, SPATA13, NME2, UBA7, PPARD, SERPINA3, TMPRSS2, ODAM, TK1, NFATC1, PRR15, RGL4, PROX1, ITGB6, POLD4, SGSH, RHOD, RIPK3, VTN, SIPA1, TJP1, TRPM4, KLF4, ZNF598, RAB27B, SEMA4G, TTC7A, OASL, UGT1A6, SERPINB1, RBPJ, UBE2U, VWA2, SLC25A37, SMARCD1, RAF1, SKA3, SNX33

Column: 13059_2019_1713_MOESM2_ESM.xlsx-Eig_DN-Unnamed_48
Caption: regulatory changes that are invisible to current analytical approaches. Thus, we generated healthy and T**2**  MSigDB enrichments for gene sets with altered centrality. (XLSX 14300 kb)
Genes (68): PTPN14, RELB, RNASE1, SPTBN5, PROX1, WWC1, NFE2L3, ZNF311, TMEM97, TBC1D16, SERPINA4, MYO1C, MICB, SRPK1, ZBTB16, RBM38, SP100, RIPK3, TCIRG1, RNF144B, TNFRSF10A, SEMA4G, UBD, PRDM16, SH2D4A, PACS1, LYPD6B, ORAI1, STK17A, MMP14, TRIM5, SERPINA3, ZBTB7B, POLR2H, KLF4, RIMS3, UGT1A6, KLF6, TST, RAF1, YAP1, NFKB2, PPM1J, SLC22A9, SPRY1, PLA2G1B, PPARD, OASL, PSMB10, TCF3, NPAS2, TLR3, TRAF4, OTC, PALM3, ONECUT1, MET, LRRK1, SLC19A1, ZYX, SMAD1, NFATC1, PSTPIP2, SECTM1, SMO, OVOL1, ITPKA, ZMIZ2

Column: 13059_2019_1713_MOESM2_ESM.xlsx-Eig_DN-Unnamed_49
Caption: regulatory changes that are invisible to current analytical approaches. Thus, we generated healthy and T**2**  MSigDB enrichments for gene sets with altered centrality. (XLSX 14300 kb)
Genes (70): PALM3, LYN, MYO1C, NME2, PSMB10, SLC26A9, SMAD1, SP100, SERPINA3, SPATA13, RAF1, OTC, SPRY1, VTN, UBE2U, RIPK3, TRIM45, SERPINA4, ZFP36L1, TLR3, NET1, RASGRP3, PROX1, POLR2H, SMO, LTF, TARBP2, SMAGP, UGT1A6, TRAF7, SEMA4G, TJP1, OTUD7B, PPARD, REEP6, PRSS16, PLA2G1B, POLD1, SHANK2, PIP5K1B, TMEM97, OVOL1, SLC25A15, SRPK1, SGK1, TGIF2, TNFRSF10B, PTPRH, NR5A2, RASEF, MICB, TANC1, ZNF215, PTPN14, RELB, LMO4, SAMHD1, RBPJ, SLC35E1, NFKB2, ZNF444, SAV1, KCNQ1, RTN4R, METRNL, TRPM4, SMAD6, RAB27B, PBLD, SH2D3A

Column: 13059_2019_1713_MOESM2_ESM.xlsx-Eig_DN-Unnamed_50
Caption: regulatory changes that are invisible to current analytical approaches. Thus, we generated healthy and T**2**  MSigDB enrichments for gene sets with altered centrality. (XLSX 14300 kb)
Genes (60): NPAS2, PYGL, PALM3, RASGRP3, PPARD, MICALL1, LYN, SERPINB1, PPRC1, PROX1, SMPDL3B, PLA2G10, PIP5K1B, SMO, SGK1, RELB, SERPINA4, PTPN14, SPTBN5, TJP1, TBC1D16, KIF1C, TM4SF1, REEP6, SMARCD2, SLC25A37, ONECUT1, TMEM97, TSKU, TCF3, RIPK3, RNF144B, ZFP36L1, MGLL, RHOU, NFKB2, MYO1C, SH2D3A, TCIRG1, PSMB10, RTN4R, SERPINA3, RBPJ, RASEF, TNFRSF10A, LRRK1, NEDD4, VWA2, PRKCSH, SLC9A1, TPBG, RGL4, USP54, TRIM5, SEL1L3, SHANK2, PLA2G1B, NME2, TTC7A, SMAD6

Column: 13059_2019_1713_MOESM2_ESM.xlsx-Eig_DN-Unnamed_51
Caption: regulatory changes that are invisible to current analytical approaches. Thus, we generated healthy and T**2**  MSigDB enrichments for gene sets with altered centrality. (XLSX 14300 kb)
Genes (58): SERPINB1, VTN, SMAD6, NFKB2, SRPK1, PLA2G1B, RBPMS2, NPAS2, RHOU, TNFRSF10B, SIPA1, SAV1, SLC9A1, PTPN14, ZBTB16, PBLD, RASGRP3, RBM38, NEDD4, TSKU, TARBP2, RELB, OCLN, MYO1C, RPS6KB2, SAMHD1, TK1, SLC16A7, PTPRH, NOL6, SHANK2, SP100, TANC1, LTF, MSRA, TGIF2, SMAGP, SERPINA4, TRAF7, PROX1, RIPK3, SMO, MARVELD3, TJP1, SMPDL3B, TET3, SPRY1, RBPJ, KLF4, TLR3, TPST2, TMEM97, OTX1, PYGL, NR5A2, RTN4R, TMPRSS2, PPARD

Column: 13059_2019_1713_MOESM2_ESM.xlsx-Eig_DN-Unnamed_52
Caption: regulatory changes that are invisible to current analytical approaches. Thus, we generated healthy and T**2**  MSigDB enrichments for gene sets with altered centrality. (XLSX 14300 kb)
Genes (56): NPAS2, SGK1, ORAI1, ZBTB16, RBM38, WWC1, LNX2, RELB, YDJC, TSKU, RBPJ, NR5A2, OASL, RTN4R, TLR3, TC2N, RAF1, SP110, LYN, PPARD, SEMA4G, SAMHD1, TK1, TRIM31, TMPRSS2, SLC9A1, TCIRG1, TNFRSF10B, TPBG, SMAD6, SMAD1, RRAD, UBD, SERPINB1, SMARCD1, SP100, MUC1, TRPM4, TARBP2, SMPDL3B, SPRY1, SAV1, PROX1, SNX33, PLA2G1B, SMO, PSMB10, RIMS3, PLBD1, SLC19A1, RAB11FIP4, NDOR1, YAP1, TNFRSF10A, ONECUT1, PYGL

Column: 13059_2019_1713_MOESM2_ESM.xlsx-Eig_DN-Unnamed_53
Caption: regulatory changes that are invisible to current analytical approaches. Thus, we generated healthy and T**2**  MSigDB enrichments for gene sets with altered centrality. (XLSX 14300 kb)
Genes (49): RBPJ, WWC1, SMAD6, SPRY1, PROX1, PPARD, POLR2H, TM4SF1, SULT1A2, SH2D3A, SGK1, ZBTB16, NEDD4L, RIPK3, RGL4, PRDM16, RNF144B, ZFHX3, TRAF4, TLR3, TARBP2, MARVELD3, PTPN14, TRIM5, UBE2U, TCF3, ITPRID2, ONECUT1, SEMA4G, ODAM, SP100, OSMR, OTUD7B, RAB27B, VTN, SMAD1, SLC9A1, NEDD4, TRPM4, UGT1A6, SAV1, TNFRSF10B, LRRN1, SMO, SMPDL3B, YAP1, OSBPL3, RAF1, TST

Column: 13059_2019_1713_MOESM2_ESM.xlsx-Eig_DN-Unnamed_54
Caption: regulatory changes that are invisible to current analytical approaches. Thus, we generated healthy and T**2**  MSigDB enrichments for gene sets with altered centrality. (XLSX 14300 kb)
Genes (48): TLR3, TGIF2, SLC9A1, OTX1, RPS6KB2, YAP1, NR5A2, NFATC1, TMEM97, OSMR, ZMIZ2, TNFRSF10B, RHOD, TARBP2, SGK1, TSKU, ZBTB7B, PPARD, PBLD, ONECUT1, VTN, PSMB10, UGT1A6, PLA2G1B, ORAI1, TCF3, SAMHD1, TPD52L1, TCIRG1, TRPM4, SMAD6, RASGRP3, TM4SF1, WWC1, LSR, ODAM, NET1, SECTM1, SP100, SIPA1, SAV1, SMAD1, SH2D4A, TNFRSF10A, TRIM31, RAF1, SMAGP, TANC1

Column: 13059_2019_1713_MOESM2_ESM.xlsx-Eig_DN-Unnamed_55
Caption: regulatory changes that are invisible to current analytical approaches. Thus, we generated healthy and T**2**  MSigDB enrichments for gene sets with altered centrality. (XLSX 14300 kb)
Genes (51): SEMA4G, UBA7, RBPJ, RETSAT, VWA2, SMO, UBD, OVOL1, PPRC1, STK17A, TNFRSF10A, TK1, RASEF, SPRY1, USP54, RBM38, TRAF4, SGK1, TNNI2, TBC1D16, TRIM5, POU2AF1, TRIM31, SMAD1, LYPD6B, SPATA13, ZBTB16, NGEF, TCF3, SIPA1, OTX1, OTUD7B, TMPRSS2, RHOD, OASL, PLA2G1B, RAF1, SECTM1, PBLD, ITPRID2, TPBG, RGL4, PAQR7, TARBP2, RIPK3, PPARD, RHOU, SGSH, TNFRSF10B, ZYX, ZFP36L1

Column: 13059_2019_1713_MOESM2_ESM.xlsx-Eig_DN-Unnamed_56
Caption: regulatory changes that are invisible to current analytical approaches. Thus, we generated healthy and T**2**  MSigDB enrichments for gene sets with altered centrality. (XLSX 14300 kb)
Genes (45): SMO, WWC1, OVOL1, MACC1, PLA2G1B, RNF144B, PSMB10, NRG4, VTN, PHYHD1, YAP1, RBPJ, TK1, UBE2U, TST, SEMA4G, SAMHD1, TCF3, RPS6KB2, PROX1, TPD52L1, SNX33, TNFRSF10B, TRIM5, UBD, SRPK1, SPTBN5, VWA2, PDP1, PPM1J, TLR3, RIPK3, PRDM16, ZFHX3, TRAF4, TNNI2, TNFRSF10A, SPRY1, SPATA13, TP53I3, SLC9A1, TGIF2, RTN4R, RHOD, OSMR

Column: 13059_2019_1713_MOESM2_ESM.xlsx-Eig_DN-Unnamed_57
Caption: regulatory changes that are invisible to current analytical approaches. Thus, we generated healthy and T**2**  MSigDB enrichments for gene sets with altered centrality. (XLSX 14300 kb)
Genes (47): PLA2G1B, TPD52L1, UGT1A6, TC2N, WWC1, TCF3, SLC19A1, TP53I11, SP100, PROX1, PLA2G10, RPS6KB2, SGK1, PPARD, TBC1D16, ZBTB16, NEDD4L, TGIF2, SMPDL3B, POU2AF1, PSMB10, TPBG, RHOU, SERPINA3, UBA7, TSKU, VTN, SAMHD1, SPRY1, RIPK3, RAF1, OTUD7B, YAP1, ZFHX3, RTN4R, TNFRSF10B, TST, PAQR7, STK17A, POLR2H, PDP1, SMAD1, ZFP36L1, PPRC1, SEMA4G, TMEM102, TRAF4

Column: 13059_2019_1713_MOESM2_ESM.xlsx-Eig_DN-Unnamed_58
Caption: regulatory changes that are invisible to current analytical approaches. Thus, we generated healthy and T**2**  MSigDB enrichments for gene sets with altered centrality. (XLSX 14300 kb)
Genes (45): SMAD6, PRDM16, TGIF2, TNFRSF10B, PIP5K1B, SPRY1, RIPK3, PROX1, SAV1, TRAF4, SIPA1, TRIM5, TNFRSF10A, RRAD, SPTBN5, TPBG, TPD52L1, RAF1, PMEL, NPAS2, TK1, TLR3, ZBTB16, WDR77, ZYX, PSMB10, PPARD, SERPINA4, VTN, TRIM31, ZFP36L1, SGK1, TRAF7, PLA2G1B, WWC1, PLBD1, PPRC1, ZNF710, UBD, RBPJ, SH2D4A, TBC1D16, TCIRG1, ZFHX3, SLC25A15

Column: 13059_2019_1713_MOESM2_ESM.xlsx-Eig_DN-Unnamed_59
Caption: regulatory changes that are invisible to current analytical approaches. Thus, we generated healthy and T**2**  MSigDB enrichments for gene sets with altered centrality. (XLSX 14300 kb)
Genes (40): SMPDL3B, SAV1, OCLN, SGK1, ZFP36L1, TNFRSF10B, PLA2G1B, RAF1, TSKU, SMO, SLC9A1, RPS6KB2, ZYX, SLC26A9, PROX1, ZFHX3, RIPK3, TRIM5, PRDM16, TST, TNFRSF10A, TBC1D16, TP53I11, TRAF7, TLR3, POLR2H, SH2D3A, RBPJ, WWC1, TC2N, VTN, POLD4, UBA7, PPRC1, YAP1, RELB, TCF3, ZBTB7B, ZMIZ2, TRPM4

Column: 13059_2019_1713_MOESM2_ESM.xlsx-Eig_DN-Unnamed_60
Caption: regulatory changes that are invisible to current analytical approaches. Thus, we generated healthy and T**2**  MSigDB enrichments for gene sets with altered centrality. (XLSX 14300 kb)
Genes (34): SGK1, TRIM5, RTN4R, SH2D3A, ZNF704, SMAD1, SLC19A1, UBA7, TGIF2, TLR3, SPRY1, YAP1, PRR15, TPBG, SLC9A1, SULT1A2, RELB, RIPK3, POLR2H, TNFRSF10B, PROX1, TRPM4, ZBTB16, OTUD7B, VTN, PRDM16, RBPJ, SPTBN5, TNFRSF10A, POU2AF1, RRAD, PPARD, TP53I3, ZFHX3

Column: 13059_2019_1713_MOESM2_ESM.xlsx-Eig_DN-Unnamed_61
Caption: regulatory changes that are invisible to current analytical approaches. Thus, we generated healthy and T**2**  MSigDB enrichments for gene sets with altered centrality. (XLSX 14300 kb)
Genes (35): ZBTB16, PRR15, SMPDL3B, SMAD1, ZFHX3, VTN, TLR3, TMEM102, RELB, SGK1, ZBTB7B, SMAD6, RIPK3, RTN4R, SH2D4A, UBE2U, TCIRG1, PSMB10, TSKU, SECTM1, PROX1, SIPA1, TK1, RBPJ, RAF1, SH2D3A, ZNF704, OTX1, PPRC1, TNFRSF10B, TJP1, TPD52L1, UBD, TRPM4, TARBP2

Column: 13059_2019_1713_MOESM2_ESM.xlsx-Eig_DN-Unnamed_62
Caption: regulatory changes that are invisible to current analytical approaches. Thus, we generated healthy and T**2**  MSigDB enrichments for gene sets with altered centrality. (XLSX 14300 kb)
Genes (31): PRDM16, SLC9A1, RIPK3, SPTBN5, SMAD6, WWC1, TST, RAF1, RBPJ, SH2D3A, SIPA1, TRPM4, TPBG, SRPK1, RHOD, SMO, PTPRH, ZBTB7B, SMARCD1, TLR3, ZFP36L1, SHANK2, TK1, UBE2U, OVOL1, TRAF4, ZFHX3, YAP1, RPS6KB2, SH2D4A, VTN

Column: 13059_2019_1713_MOESM2_ESM.xlsx-Eig_DN-Unnamed_63
Caption: regulatory changes that are invisible to current analytical approaches. Thus, we generated healthy and T**2**  MSigDB enrichments for gene sets with altered centrality. (XLSX 14300 kb)
Genes (26): SIPA1, TRPM4, PTPRH, SMO, ZBTB16, RTN4R, SPRY1, RELB, ZFP36L1, SP100, TRAF7, RBPJ, RHOU, PYGL, VTN, SAMHD1, SMAD6, TNFRSF10A, SRPK1, WWC1, SLC9A1, PIP5K1B, ZNF710, TP53I3, STK17A, SAV1

Column: 13059_2019_1713_MOESM2_ESM.xlsx-Eig_DN-Unnamed_64
Caption: regulatory changes that are invisible to current analytical approaches. Thus, we generated healthy and T**2**  MSigDB enrichments for gene sets with altered centrality. (XLSX 14300 kb)
Genes (23): WWC1, SMAD1, YAP1, TST, UBD, TCF3, WDR77, SLC9A1, REEP6, SP100, SLC25A37, SECTM1, TARBP2, PMEL, RIPK3, SAMHD1, RELB, TNFRSF10B, SP110, SPRY1, SMO, STK17A, TK1

Column: 13059_2019_1713_MOESM2_ESM.xlsx-Eig_DN-Unnamed_65
Caption: regulatory changes that are invisible to current analytical approaches. Thus, we generated healthy and T**2**  MSigDB enrichments for gene sets with altered centrality. (XLSX 14300 kb)
Genes (22): SMO, SMAD1, SPATA13, RTN4R, TBC1D16, TRIM5, UGT1A6, RHOU, TARBP2, SGK1, RIPK3, TLR3, YAP1, TSKU, ITPRID2, SMAD6, POU2AF1, SULT1A2, SLC41A1, RELB, TCIRG1, TRPM4

Column: 13059_2019_1713_MOESM2_ESM.xlsx-Eig_DN-Unnamed_66
Caption: regulatory changes that are invisible to current analytical approaches. Thus, we generated healthy and T**2**  MSigDB enrichments for gene sets with altered centrality. (XLSX 14300 kb)
Genes (20): SPTBN5, SGK1, TNFRSF10A, TCIRG1, RIPK3, SLC9A1, SP100, RPS6KB2, SMAD6, SMARCD1, PPM1J, TMEM102, TRPM4, TCF3, SECTM1, TLR3, VTN, TCEA3, UBA7, ZBTB16

Column: 13059_2019_1713_MOESM2_ESM.xlsx-Eig_DN-Unnamed_67
Caption: regulatory changes that are invisible to current analytical approaches. Thus, we generated healthy and T**2**  MSigDB enrichments for gene sets with altered centrality. (XLSX 14300 kb)
Genes (20): SRPK1, TNFRSF10A, ZFHX3, PRDM16, TK1, ZBTB7B, TMEM102, TGIF2, SMARCD1, SMAD1, TCIRG1, SAV1, WWC1, UBE2U, SMO, SIPA1, RRAD, TNFRSF10B, TBC1D16, SPTBN5

Column: 13059_2019_1713_MOESM2_ESM.xlsx-Eig_DN-Unnamed_68
Caption: regulatory changes that are invisible to current analytical approaches. Thus, we generated healthy and T**2**  MSigDB enrichments for gene sets with altered centrality. (XLSX 14300 kb)
Genes (17): YAP1, SMAD6, TCF3, SMARCD2, TGIF2, SEL1L3, ZFP36L1, SLC26A9, PRKCSH, TLR3, SRPK1, TNFRSF10B, SP100, TP53I11, TNFRSF10A, SLC41A1, SLC9A1

Column: 13059_2019_1713_MOESM2_ESM.xlsx-Eig_DN-Unnamed_69
Caption: regulatory changes that are invisible to current analytical approaches. Thus, we generated healthy and T**2**  MSigDB enrichments for gene sets with altered centrality. (XLSX 14300 kb)
Genes (16): PROX1, TRAF4, TRPM4, TARBP2, SMAD6, TLR3, SPATA13, SMO, TNFRSF10B, SMARCD1, STK17A, TNNI2, TP53I3, SERPINB1, TPD52L1, SLC9A1

Column: 13059_2019_1713_MOESM2_ESM.xlsx-Eig_DN-Unnamed_70
Caption: regulatory changes that are invisible to current analytical approaches. Thus, we generated healthy and T**2**  MSigDB enrichments for gene sets with altered centrality. (XLSX 14300 kb)
Genes (16): TP53I11, SPRY1, ZBTB16, WDR77, PRR15, TCF3, TPD52L1, SMARCD2, TNFRSF10A, SMAD1, TJP1, SMO, TRAF4, TRIM5, SP100, SHANK2

Column: 13059_2019_1713_MOESM2_ESM.xlsx-Eig_DN-Unnamed_71
Caption: regulatory changes that are invisible to current analytical approaches. Thus, we generated healthy and T**2**  MSigDB enrichments for gene sets with altered centrality. (XLSX 14300 kb)
Genes (15): TCEA3, YAP1, TPBG, ZFHX3, TET3, UBE2U, SMO, TLR3, TRAF7, TRAF4, SLC16A7, SP100, RBPJ, SMARCD1, TNFRSF10B

Column: 13059_2019_1713_MOESM2_ESM.xlsx-Eig_DN-Unnamed_72
Caption: regulatory changes that are invisible to current analytical approaches. Thus, we generated healthy and T**2**  MSigDB enrichments for gene sets with altered centrality. (XLSX 14300 kb)
Genes (16): UGT1A6, TLR3, RHOD, TRIM31, TPD52L1, ZFP36L1, ZBTB16, TARBP2, TNFRSF10A, SMO, TCF3, SLC9A1, TCEA3, TRAF4, TRIM5, TRAF7

Column: 13059_2019_1713_MOESM2_ESM.xlsx-Eig_DN-Unnamed_73
Caption: regulatory changes that are invisible to current analytical approaches. Thus, we generated healthy and T**2**  MSigDB enrichments for gene sets with altered centrality. (XLSX 14300 kb)
Genes (14): TRAF4, USP54, VTN, TCIRG1, SP100, TNFRSF10B, ZNF444, TRIM5, SMAGP, TRPM4, TET3, WWC1, TNNI2, SEL1L3

Column: 13059_2019_1713_MOESM2_ESM.xlsx-Eig_DN-Unnamed_74
Caption: regulatory changes that are invisible to current analytical approaches. Thus, we generated healthy and T**2**  MSigDB enrichments for gene sets with altered centrality. (XLSX 14300 kb)
Genes (15): TJP1, TLR3, VTN, WWC1, TCEA3, TRAF4, TARBP2, TGIF2, ZFHX3, SEMA4G, TPD52L1, TRPM4, UBD, TRIM31, TRAF7

Column: 13059_2019_1713_MOESM2_ESM.xlsx-Eig_DN-Unnamed_75
Caption: regulatory changes that are invisible to current analytical approaches. Thus, we generated healthy and T**2**  MSigDB enrichments for gene sets with altered centrality. (XLSX 14300 kb)
Genes (13): TP53I11, TTC7A, TCF3, VTN, WWC1, TRIM5, TNFRSF10A, TRIM31, TMEM220, ZBTB7B, SHANK2, TRAF4, TLR3

Column: 13059_2019_1713_MOESM2_ESM.xlsx-Eig_DN-Unnamed_76
Caption: regulatory changes that are invisible to current analytical approaches. Thus, we generated healthy and T**2**  MSigDB enrichments for gene sets with altered centrality. (XLSX 14300 kb)
Genes (12): ZFP36L1, WWC1, TMPRSS2, SIPA1, TET3, TRIM5, TPBG, YAP1, WDR77, TNFRSF10B, TRAF7, UBD

Column: 13059_2019_1713_MOESM2_ESM.xlsx-Eig_DN-Unnamed_77
Caption: regulatory changes that are invisible to current analytical approaches. Thus, we generated healthy and T**2**  MSigDB enrichments for gene sets with altered centrality. (XLSX 14300 kb)
Genes (11): WWC1, TRAF4, TLR3, ZBTB16, YAP1, TRIM31, SLC26A9, TTC7A, TRIM5, ZNF710, VTN

Column: 13059_2019_1713_MOESM2_ESM.xlsx-Eig_DN-Unnamed_78
Caption: regulatory changes that are invisible to current analytical approaches. Thus, we generated healthy and T**2**  MSigDB enrichments for gene sets with altered centrality. (XLSX 14300 kb)
Genes (9): TNNI2, SMARCD2, VTN, ZFHX3, UBD, TRPM4, TRIM5, ZBTB16, YAP1

Column: 13059_2019_1713_MOESM2_ESM.xlsx-Eig_DN-Unnamed_79
Caption: regulatory changes that are invisible to current analytical approaches. Thus, we generated healthy and T**2**  MSigDB enrichments for gene sets with altered centrality. (XLSX 14300 kb)
Genes (8): TRIM31, ZBTB16, TSKU, YAP1, WWC1, SPTBN5, ZFP36L1, ZMIZ2

Column: 13059_2019_1713_MOESM2_ESM.xlsx-Eig_DN-Unnamed_80
Caption: regulatory changes that are invisible to current analytical approaches. Thus, we generated healthy and T**2**  MSigDB enrichments for gene sets with altered centrality. (XLSX 14300 kb)
Genes (5): WWC1, ZFHX3, ZYX, SRPK1, TRIM5

Column: 13059_2019_1713_MOESM2_ESM.xlsx-Clo_UP-Unnamed_9
Caption: regulatory changes that are invisible to current analytical approaches. Thus, we generated healthy and T**2**  MSigDB enrichments for gene sets with altered centrality. (XLSX 14300 kb)
Genes (172): MAP6, ADM, PHF1, PSD, MTSS2, HIVEP3, PNPLA7, RAB26, RGS9, DLL4, PPP1R3E, ABHD14A, TMEM63C, ABCA2, ZNF81, PPFIA3, TMPRSS4, RTL5, RIC3, PF4, EEF1A2, RHBDL2, EPOR, KIF1A, LHFPL4, SH2D3C, SLC25A5, CELF4, A1BG, PDZD4, RGS11, CFHR3, TMEM175, RUFY3, SNCG, FBLN7, ATP8A1, DYNC1I1, SOBP, KCNJ11, FGD2, GALNT5, OXNAD1, CREB3, VEGFB, CACNA1B, CARMIL2, ATP1A3, MAGEL2, CASP2, PDCL3, CAPZA1, TTPA, TTC32, SV2A, CLIP3, TCN1, STMN3, HLA-DQB1, SOX4, HLA-DQB2, LYG2, SAA2, CCL20, PDZRN3, PADI3, TMEM198, TXK, ZKSCAN3, OTOGL, OSGIN1, KIF5A, ASB16, FAM184A, CHGB, PKD1, ANKH, LARP1, PALB2, ZNF90, KLHDC7B, C11orf71, FAM184B, EIF2B2, ADORA2B, NPAS3, DKC1, CACNB2, LRRC10B, FBXO41, GAS2L3, SCHIP1, FAM117A, ADRA2C, MAPK8IP2, CENPW, USP2, MCM5, NOVA1, SSBP4, LHFPL5, DSCAM, PRKD1, TNK2, ALDH3B2, DEFB1, CACNA1A, RAP1GAP2, RASSF9, GPR19, SLC8A2, ZFYVE21, TNF, FRMD5, EDN2, CARMIL1, ZNF394, MEIS3, CAND2, NPDC1, CARD16, DLG4, PDXK, AKAP14, H3-3B, MLXIPL, APLP1, PODXL2, SDHB, LMTK1, TMEM145, NR6A1, GPN1, HSF4, SLC7A4, KCNN3, VWC2L, ZCCHC18, FRMD3, DNAJA4, VTA1, MIS18A, MAN1C1, GAS1, IFI27, SLC12A5, TSPAN2, NRG3, GIMAP2, XYLT2, SGSM1, RIMBP2, CFAP65, CELSR3, C10orf95, KLHL24, PCDHB7, PNMA8A, TMOD1, GRM4, OSBPL1A, CALY, SYT16, RAB38, CTXN2, UMPS, FBLL1, NIPAL1, DDOST, HAGHL, GRWD1, C1orf226

Column: 13059_2019_1713_MOESM2_ESM.xlsx-Clo_UP-Unnamed_10
Caption: regulatory changes that are invisible to current analytical approaches. Thus, we generated healthy and T**2**  MSigDB enrichments for gene sets with altered centrality. (XLSX 14300 kb)
Genes (169): PF4, CARD16, SOBP, SYT16, DEFB1, SLC7A4, GAS1, SLC8A2, CACNB2, MAPK8IP2, RASSF9, FAM184A, OSGIN1, KCNJ11, DKC1, PADI3, FGD2, MLXIPL, ANKH, PPFIA3, LARP1, CELF4, ADORA2B, PCDHB7, UMPS, FRMD5, HLA-DQB1, MAGEL2, HLA-DQB2, TNK2, IFI27, ATP8A1, ASB16, PKD1, TTC32, ABCA2, TMOD1, CARMIL2, C11orf71, CFAP65, PALB2, DSCAM, MAN1C1, CACNA1A, RAP1GAP2, SSBP4, TXK, CALY, HIVEP3, MCM5, TCN1, RGS9, KCNN3, TMEM175, CASP2, FAM184B, RUFY3, GAS2L3, MEIS3, DLG4, HAGHL, SAA2, CLIP3, PNMA8A, FRMD3, DDOST, ZNF81, FAM117A, XYLT2, RIMBP2, NPDC1, NIPAL1, SV2A, VTA1, GRM4, C1orf226, KIF5A, TMPRSS4, RIC3, FBLL1, LYG2, ALDH3B2, OXNAD1, RAB26, FBLN7, PRKD1, ZCCHC18, KLHDC7B, STMN3, NR6A1, DLL4, LRRC10B, CCL20, APLP1, ADRA2C, CAPZA1, MIS18A, AKAP14, PDZD4, CELSR3, ZNF394, HSF4, PNPLA7, EIF2B2, DNAJA4, GPN1, KIF1A, ADM, SLC12A5, LHFPL4, RGS11, TMEM198, SNCG, CFHR3, TMEM145, GRWD1, RAB38, EDN2, MAP6, GPR19, SGSM1, SOX4, ZFYVE21, TMEM63C, RHBDL2, EPOR, CHGB, USP2, H3-3B, C10orf95, DYNC1I1, OSBPL1A, PDXK, PDZRN3, GIMAP2, EEF1A2, TNF, LHFPL5, SH2D3C, KLHL24, RTL5, ZKSCAN3, NPAS3, ATP1A3, NOVA1, PODXL2, CARMIL1, ABHD14A, CAND2, CACNA1B, OTOGL, PSD, VWA5B2, SDHB, VWC2L, PHF1, SCHIP1, TTPA, VEGFB, SLC25A5, NRG3, MTSS2, GALNT5, FBXO41, TSPAN2, CENPW, CREB3, PDCL3, PPP1R3E

Column: 13059_2019_1713_MOESM2_ESM.xlsx-Clo_UP-Unnamed_11
Caption: regulatory changes that are invisible to current analytical approaches. Thus, we generated healthy and T**2**  MSigDB enrichments for gene sets with altered centrality. (XLSX 14300 kb)
Genes (165): ZKSCAN3, PCDHB7, SYT16, NR6A1, DEFB1, CELF4, GPR19, CFHR3, SDHB, LHFPL4, PNMA8A, C1orf226, CCL20, TXK, NPDC1, PRKD1, PODXL2, SCHIP1, KCNJ11, ZNF81, HLA-DQB1, USP2, CALY, CASP2, MAGEL2, DLG4, FAM184A, TNK2, SOX4, HLA-DQB2, EIF2B2, PDXK, KLHL24, MTSS2, ZCCHC18, CAND2, DNAJA4, SH2D3C, TTPA, OSGIN1, TMEM63C, H3-3B, OTOGL, FGD2, NPAS3, RAB38, APLP1, VWA5B2, KCNN3, RGS9, NRG3, EPOR, GIMAP2, ZFYVE21, RAB26, ADRA2C, FRMD3, HIVEP3, MCM5, DLL4, CAPZA1, PSD, ANKH, CARD16, GRWD1, EDN2, RTL5, CARMIL1, STMN3, FBXO41, FBLL1, CACNA1B, CREB3, RASSF9, PHF1, CELSR3, SLC25A5, RHBDL2, GPN1, TCN1, TMEM145, ALDH3B2, NOVA1, PPFIA3, IFI27, PNPLA7, MAP6, TTC32, SLC7A4, KIF5A, MAPK8IP2, ZNF394, TMOD1, FAM184B, AKAP14, TMEM175, FBLN7, ASB16, DYNC1I1, PDCL3, DDOST, CLIP3, RAP1GAP2, MAN1C1, PADI3, TMEM198, LYG2, PKD1, VWC2L, HSF4, PF4, LHFPL5, MLXIPL, GALNT5, PPP1R3E, CARMIL2, LRRC10B, GAS2L3, SSBP4, RIC3, SOBP, ATP1A3, TSPAN2, ADORA2B, SNCG, MEIS3, FAM117A, HAGHL, RIMBP2, GRM4, CFAP65, SAA2, FRMD5, DSCAM, XYLT2, SLC12A5, CACNB2, PALB2, RUFY3, ATP8A1, PDZD4, NIPAL1, CACNA1A, TNF, KLHDC7B, SLC8A2, OSBPL1A, KIF1A, TMPRSS4, SV2A, OXNAD1, CENPW, VEGFB, MIS18A, DKC1, CHGB, RGS11, EEF1A2, SGSM1, VTA1, LARP1, PDZRN3, ZNF90, GAS1, UMPS
